Paper: PMC2574579
Source: Rummagene, which extracts columns of genes from supplementary tables. Genes are given as human symbols even where the study used another organism, and not in the table's order.

Column: v1.xml-Table_1-Antigen
Genes (9): NEFL, GAPDH, MAG, NEFH, PMP22, MBP, NEFM, ELANE, HSPD1
